Paper: PMC9389844
Source: Rummagene, which extracts columns of genes from supplementary tables. Genes are given as human symbols even where the study used another organism, and not in the table's order.

Column: 12885_2022_9999_MOESM1_ESM.docx-0-Gene
Caption: prognostic genes. The risk score (RS) of those genes was calculated by the following formula.\documentclass[**1**]  Additional file 1
Genes (40): ABLIM3, ADH4, AKIP1, AKIRIN1, ALG5, ARL5B, ARRDC3, BAIAP2, BDH1, CFH, CGNL1, CHODL, EIF2S1, FRRS1L, GAL, GRAMD1C, HSD17B12, IQGAP3, KCNK1, KIFAP3, KLF2, KRT17, LMO4, LOX, MAP7D3, MYCN, NOSTRIN, PIK3R1, POMZP3, RAPGEF2, RPUSD4, RRAGC, SERPINA3, SLC2A2, SLC7A11, SOCS2, SRSF12, SYTL5, TXNIP, ZIC2
